Paper: PMC10589203
Source: Rummagene, which extracts columns of genes from supplementary tables. Genes are given as human symbols even where the study used another organism, and not in the table's order.

Column: 41398_2023_Article_2627.nxml--Abbreviation
Caption: model with one principal component and two orthogonal components (F(6.103) = 15.16, p = **2**  Variable influence in the projection (VIPpred) and loadings scaled as correlation coefficients (p(corr)) of proteins that significantly differentiate between first-episode psychosis (FEP) and healthy controls (HC)Flt3LEN-RAGEOSMTNFBTGF-alphaHGFIL-6CCL234E-BP1FGF-21TNFSF14
Genes (8): TNFSF14, OSM, CCL23, TGFA, IL6, S100A12, LTA, HGF
